Paper: PMC8834516
Source: Rummagene, which extracts columns of genes from supplementary tables. Genes are given as human symbols even where the study used another organism, and not in the table's order.

Column: cells-11-00389.nxml--ID
Caption: and CPLX2 and Electrogenic sodium bicarbonate cotransporter 1 (S4A4) (log2 (APP23/APP23 TG2−/−) > 0, **Table 4**  Proteins changed in APP23 compared to APP23/TG2−/− proteome. Positive log2FC indicates upregulated proteins; negative log2FC indicates downregulated proteinsUCHL1MATR3MDHCMAAICPLX2S4A4CPLX1RAB1BHBB1NDKBPPME1GNAZOGT1CLPPF210ARL29KPCGPGM2LUBE2NRS9MECRVAT1LRAB3BGUAAGCYB1GMFBTHIKA2ABGMYDGF
Genes (17): CLPP, CPLX1, CPLX2, GMFB, GNAZ, GSTZ1, MATR3, MECR, MYDGF, NME2, OGT, PPME1, RAB1B, RAB3B, UBE2N, UCHL1, VAT1L
